Gene lists read by software from the paper's tables and supplementary files (Rummagene). Names were converted to human gene symbols, whatever the organism studied; row order is not kept.

Genes (28): BCAT1, INHBE, MOV10L1, NIBAN1, CFAP107, CCPG1, SGK2, BEST1, DDIT3, CAPN5, DHRS3, TRIB3, DNAH10, FIBIN, TSC22D3, ADM2, KRT75, TENM1, NR3C1, CDH26, SLC6A9, PLEKHH2, H4C4, ETV5, FIGNL2, DMGDH, CHAC1, FAM131B
Column: gkz790_supplemental_file.doc-1-CD55
Caption: details are as described previously (17). siRNAs used in this study are listed in **Supplementary Table S1**  Click here for additional data file

Genes (25): FGFR2, TSLP, DIO3, ARHGAP9, BARX1, PIK3R6, FLRT1, COL16A1, LRATD1, RORA, STKLD1, SLC7A11, BCL11B, PABPC1L, FAM167A, POU2AF3, SERPINA3, PDE2A, F3, CMKLR2, SPX, RELN, PCOLCE2, PHF21B, ANGPT2
Column: gkz790_supplemental_file.doc-1-KLHDC7B
Caption: details are as described previously (17). siRNAs used in this study are listed in **Supplementary Table S1**  Click here for additional data file

Genes (16): SLURP1, LCN2, MBD3L2B, RRAD, TGM1, LURAP1L, MCHR2, TMPRSS3, WNT5B, CEMIP, LTF, GPAT3, DNER, PLAC1, ADRA1A, PXDC1
Column: gkz790_supplemental_file.doc-1-FOCAD-AS1
Caption: details are as described previously (17). siRNAs used in this study are listed in **Supplementary Table S1**  Click here for additional data file

Genes (49): S100P, FGF21, RAB38, SVIL, TRIM31, MOV10L1, FCRLA, ATF3, LAMP3, CALCB, FIBIN, HCK, OLIG2, CHST8, PRSS1, CEBPB, CTH, DMGDH, PRSS33, DUSP15, TMEFF1, ETV5, DHRS3, SCRG1, CHAC1, FGF19, CFAP90, STC2, RELN, LPO, CSTA, PSMB11, CYP2B6, HABP2, ERN1, SLC7A11, HSD17B2, SULT4A1, FLRT1, UBE2QL1, PLIN1, PANX3, ST6GALNAC2, FOXJ1, CALCA, SP7, CFAP107, ATF4, FGG
Column: gkz790_supplemental_file.doc-2-SNORA44
Caption: details are as described previously (17). siRNAs used in this study are listed in **Supplementary Table S1**  Click here for additional data file

Genes (43): GPM6A, ALDH1L2, ZNF423, CES5A, PLEKHH2, ADRA1A, TM6SF1, SYCP2L, PRDM16, MAL, WNT11, VEGFA, PRSS3, CHRDL2, CYP4F3, ALDH3A1, SLC1A4, CAMP, NUPR1, NGFR, IQCJ-SCHIP1, ELF3, TTC39B, TGM1, NUCB2, ZNF575, F7, PDE2A, SLC6A9, RNF144B, MIA2, RGS7BP, PTGER1, DDIT3, EGF, SERPINA3, NPIPB11, NIBAN1, NR3C1, PSMB9, SPX, GOLGA8H, CDKN2B
Column: gkz790_supplemental_file.doc-2-VLDLR-AS1
Caption: details are as described previously (17). siRNAs used in this study are listed in **Supplementary Table S1**  Click here for additional data file

Genes (44): TRIB3, PIP5KL1, PIK3R6, AKR1C2, BBC3, MMP28, CAPN5, INHBE, HHIPL1, GAD1, TMIE, CA7, MOCOS, DDIT4, KLHDC7B, IL2RB, CARD9, PSD2, PIP5K1B, UGT1A6, FSIP1, BEAN1, GCNT3, IDH1, PTHLH, ANK2, CHRFAM7A, PSAT1, CIMAP1B, CCL22, NR1D1, UPP1, NTN4, LGALS4, SLC7A5, ZDHHC19, TRIM49B, WEE2, PAK6, DRC5, ULBP1, AGBL4, ADM2, CD55
Column: gkz790_supplemental_file.doc-2-GPR1
Caption: details are as described previously (17). siRNAs used in this study are listed in **Supplementary Table S1**  Click here for additional data file

Genes (48): ASNS, FRAS1, OSGIN1, SULT1C2, LGR6, DIO3, ERICH2, CNTFR, CCDC180, COL16A1, RHCE, ATP2C2, FYN, SLC43A3, CDHR2, IFRD1, GRM4, SERPINF1, KCNA4, MAGEL2, TUBB2B, FAM167A, ID4, FTH1, CHRNA7, SLC3A2, C10orf67, NKX2-8, CEMIP, PHF24, MCF2L2, FOS, CNGA1, FIGNL2, SLC1A5, PRKN, ENTPD3, PCK2, BCL11B, GDF15, TMEM178A, IRF1, TMEM89, DNAH10, TSC22D3, TGM6, MRGPRE, BGN
Column: gkz790_supplemental_file.doc-2-HMOX1
Caption: details are as described previously (17). siRNAs used in this study are listed in **Supplementary Table S1**  Click here for additional data file

Genes (8): GATA2, CEMIP, NR3C1, MED14, MED1, SLC7A11, TMPRSS2, FOXA1
Column: gkz790_supplemental_file.doc-4-18S_rRNA
Caption: details are as described previously (17). siRNAs used in this study are listed in **Supplementary Table S1**  Click here for additional data file

Paper: PMC6821169
